Gene lists read by software from the paper's tables and supplementary files (Rummagene). Names were converted to human gene symbols, whatever the organism studied; row order is not kept.

Genes (5): METTL14, YTHDF1, YTHDC2, IGF2BP3, VIRMA
Column: 41420_2021_Article_808.nxml--WER_name
Caption: m6A2Target database predicted that METTL**1**  Binding result of searching EEF1A2 on m6A2Target databaseMETTL14VIRMAYTHDF1IGF2BP3YTHDC2

Paper: PMC8748977
